Source: Rummagene, which extracts columns of genes from supplementary tables. Genes are given as human symbols even where the study used another organism, and not in the table's order.

Genes (6): DAZL, MATR3, ELAVL1, LRPPRC, CSDE1, IGF2BP3
Column: 41598_2019_Article_50052.nxml--Gene
Caption: We selected six proteins to examine for potential to regulate Tnp**1**  Candidate Tnp1 and Tnp2 Regulatory ProteinsCSDE1ELAVL1LRPPRCMATR3IGF2BP3DAZL

Paper: PMC6754440
